Paper: PMC7556872
Source: Rummagene, which extracts columns of genes from supplementary tables. Genes are given as human symbols even where the study used another organism, and not in the table's order.

Column: elife-58288-supp2.xlsx-MaxQuant_search-Unnamed_0
Caption: analyzed by quantitative proteomics in biological triplicate. A total of 2012 proteins were identified (**Supplementary file 2**)  OptiPrep gradient fraction proteomics – uninfected and HCMV infected
Genes (1928): SKP1, JAK1, PSMD8, HSPB6, CNDP2, RAB31, VASP, TARS1, SFRP1, CUL3, HLA-B, ASPH, A2ML1, DYNC2H1, CLDN11, ARHGAP1, LPAR1, EIF3B, CRIM1, MPDU1, MYH9, SRSF9, CD58, UQCRC1, RPS28, RBM25, MOB1A, SPTLC1, STX4, ACTR3, EGFR, FAS, RPL38, GLOD4, DLST, ARCN1, VDAC2, CD151, TRIM28, EMILIN1, APRT, PPP2R1B, PA2G4, PELP1, CSRP1, PTBP1, SOD1, SPG11, TRHDE, ACAT2, CD59, MSH2, EPB41L2, PLSCR3, CS, SEPTIN7, GET3, PARP1, GYG1, DIAPH1, CYFIP1, COPG1, ALDOB, FUS, TTN, UBA1, AMY2B, L1CAM, PTPRF, SERPINB2, MYH1, RPLP2, TARDBP, HSP90AB1, ABCE1, COL18A1, DNAJB6, DHRS7, EFEMP2, LMNA, MAP1LC3B, PFDN5, ACO2, PLXNB2, CHMP5, PLCXD3, SMC4, DNAJC9, PVR, TSPAN4, RPS15, BASP1, IPO7, CHMP4B, LTA4H, TGM1, RPL36, DPP3, POF1B, NUDCD1, POLR1C, ANXA2, FKBP4, NEDD4, WDR75, ALDOA, ITGB3, LTF, SPRYD7, KPRP, AKR1C4, HSPA1A, MYO1C, COL1A2, RAB18, GRWD1, PLOD1, EZR, SPR, FASN, SRP14, RALB, S100A8, RPL12, ITGAV, STX1B, S100A4, DPP4, TBCB, GSS, NPEPPS, PTGES3, SLC38A2, COL6A3, IST1, ATL3, MAP4K4, APOB, SMR3B, NID1, AK1, MVD, FXR1, STXBP3, LYZ, DDX39B, VPS16, KIRREL1, COPB1, NACA, HNRNPK, CARS1, KPNB1, TNFRSF10D, CERS2, SLC7A1, KPNA2, DYNLT1, RAB21, SLC39A10, PSAP, VASN, CDH13, PRSS23, ITGA5, SYNGR2, AP3D1, CSTB, ANGPTL2, FARSA, RAB6B, EIF3A, SERPINB5, EIF4A2, LGALS1, XRCC5, EIF2AK2, PLEC, HNRNPH3, CDC42BPA, DIS3, MVB12A, TMED9, BCAT1, ARPC3, CNTNAP3, HNRNPA3, CSNK2A2, RAP1B, SND1, NSFL1C, SLC6A15, ALDH2, FDFT1, RPL3, TOMM34, TGFBI, POR, LMNB1, CYRIB, S100A16, PLOD3, HUWE1, TBCA, PGRMC2, PLPP1, TCIRG1, HDGF, PCYT1A, EVPL, ATP5F1A, TAGLN2, GSDME, FH, RPL21, DNAJA2, EIF3K, ACTG2, FRYL, ADSS2, SSR4, MCM3, RTRAF, KLHL2, ITM2B, PRKCD, PSMD12, TUBB4A, ARL1, LGALS3, PRPF8, TMOD3, ATP5PF, NSF, MVK, NHERF2, ZC3HAV1, GOT1, TRAPPC3, HDAC2, FARSB, SUB1, ACTR2, CBX3, EIF4G1, RPS12, NOP56, ZMPSTE24, XPO1, KARS1, PHLDA1, WDR77, LRP1, EXOC4, PPP4C, CCDC50, TNFSF4, G6PD, AKR1B1, RPL32, SRSF3, RPL19, PSMA4, ITGA4, TPM3, TENM3, CAPG, ARPC4, EFTUD2, TOP1, PDIA6, PAPSS1, TXN, YIF1B, EIF1AX, RTN4, PSMA2, ANPEP, GSN, GSPT1, GSTM3, DMBT1, ADH5, ENDOD1, PSMD5, SCPEP1, ENG, M6PR, P4HB, SRSF7, SLC4A7, PURA, TECR, IGF2BP3, FLNC, EPRS1, BLMH, MYBBP1A, LRPAP1, PITPNA, SAE1, APOD, GCLM, VTA1, NOTCH2, VPS26A, EXOC1, MIF, DYNLRB1, RNH1, LAMB1, HNRNPF, HNRNPH1, NCLN, SGTA, JUP, SEC23IP, PSMA5, ACLY, PFDN4, WARS1, PFKP, AP1B1, ALDH1L1, HM13, MAT2A, PGAM1, SH3BGRL, HSPG2, DNAJC8, CHN1, DDT, MFGE8, SFXN1, IMPA2, FERMT2, DYNC1LI1, TPP2, MT-CO2, TSN, WDR18, SORD, TMED7, SRC, ADA, HEXA, MCM2, EIF3F, ACSL3, NAGK, HNRNPL, H3C15, RBMX, HBS1L, EMC1, REXO2, GNAS, EFNB1, BLVRA, HEG1, TAOK3, DNASE2, POLR2H, THBS1, CUTA, ALDH7A1, CTSC, ATP6V0C, HACD3, PPM1G, SUPT5H, BMP1, CHMP2A, ANXA7, SERPINB8, EHD3, AP2A1, RPS15A, JAM2, CD248, F3, AP2M1, HNRNPA0, PDCD5, STX3, TJP1, SLC5A3, PTPN1, GPRC5B, STXBP1, LEMD2, AARS1, ADD1, CDC42BPB, SYNGR1, GDI1, MICA, EIF4H, PSMB1, NAGA, SAR1A, ATG3, WASF2, NAXE, CAST, LCN1, CRTAP, NECTIN3, SNRPN, EPHB2, CRYAB, PSEN1, HSPA4, EIF3L, COPS4, TXNRD1, RPS6KA3, AFG2A, UFM1, MDK, SUMO2, RAP2B, RSU1, RAB14, PHB2, CSTA, ALCAM, TSPAN5, RAP2A, GRHPR, BAG3, PAICS, PLXNA1, NAPA, ARPC5L, CALU, CCAR2, ADD3, PML, SH3BGRL3, PPP1CA, ACTN4, NAP1L1, PRDX5, SLC39A14, DCTN4, PRKCI, LYN, RPS17, PDGFRA, TUBB, EMC2, GNB4, CDCP1, ITGA7, RNASE7, SNRPD1, SMARCB1, BOLA2, PBDC1, ARHGDIA, OXSR1, RPS8, TP53I3, RPS3A, WDR11, RAB11FIP5, TOP2A, GLG1, PCBD1, CCT7, LSM8, TPD52L2, TUBA4A, HAS2, SUGT1, NRCAM, UBQLN1, MTDH, CANT1, ITGB1, COPA, NUP93, ERGIC1, BANF1, RPS16, DEK, SLC44A2, SERPINA12, TMX1, GREM1, TSLIG3B, ARF1, COX5B, ACAT1, RELN, GNAI2, OPA1, SLC9A1, TIMM13, PSMD11, NDRG2, STRAP, S100A9, DNAH5, DYNC1LI2, SNAP29, DARS1, RPL26, LAMB2, ATP1B3, STRN3, SERPINH1, MMP2, SLC29A1, TMSB4X, MDH2, PCDH18, FZD2, DHX15, APMAP, CFL1, PDCD6, BZW1, GLB1, ATP5PB, CTSA, GEMIN5, EBNA1BP2, TXNDC17, RPL18A, SLC4A2, LUC7L3, RPL10, NRAS, PCYOX1, ENPP1, ADAM17, UAP1L1, SEPTIN9, SRP68, CNPY2, SYPL1, GRB2, GGH, EXOC6B, PAPPA, SLC12A4, UGDH, CD276, AP1G1, RAB5C, HNRNPM, SPRR3, SDF4, COPS8, NAMPT, RHEB, SNAP23, MME, CD82, VAMP7, IL36G, LARS1, UQCRB, HPRT1, SDC2, GART, RPL10A, EIF2S3B, SCRIB, DOCK7, COPS6, HSP90B1, DDX46, PRDX1, TSPAN6, FTL, HNRNPC, THOP1, PPP1CB, PSMD4, RECK, YWHAB, SEC23A, EEF1B2, EIF2B3, SPCS2, RAB7A, STX7, GNG5, CALD1, HK1, RPS14, GABARAPL2, C1R, EIF2A, RPS27A, RRAGC, TEX10, CYB5A, PWP1, ME1, CST1, LRRC17, DYNC1I2, SRGAP1, USO1, PLEKHO2, MON2, CDKN2A, GSTM2, YWHAZ, DDB1, CST6, MYADM, PLG, ATP2B4, OSTF1, GBE1, ETFA, CTNNA1, NDUFS1, EIF4G2, PAK2, SNU13, PTK7, LRRC59, NUP54, NHERF1, ERH, MAGED1, TYMP, PLCG1, LAMC1, DOCK10, PGD, SEC11A, RAB13, ANXA5, HSPD1, TMSB10, U2AF1, C1QBP, COPS3, WBP2, ARPC1A, TM9SF2, NRP1, ARPC2, EPHA2, AAMP, NUCB1, DDOST, RARS1, ARG1, PDCD11, HAT1, PLBD1, ANP32A, LAMP1, ARL8A, COPE, GAS6, FKBP1A, PDLIM7, GJA1, PFKM, RPS13, GBA1, ATP6V1E1, C1QTNF3, PHB1, STXBP2, HLA-G, PDCD1LG2, TBL3, RPL7A, NME2, DBI, UBA2, ARF6, GPI, RPL7, GNB1, RPL31, TXNDC5, FAM234A, C8B, NUDCD2, KPNA6, RPL24, HNRNPUL1, AHSA1, ITGA1, LSR, ERP44, LDHA, DLG1, OLA1, RALY, KIF5B, MACF1, CLDN1, PGRMC1, SYNE1, RBM4, RPS5, EXOC2, NIBAN2, DDAH1, SLC2A1, MCAM, RPL36A, COX4I1, MMP14, UPF1, COPS5, PRKDC, VIM, NPC1, BIN1, PSMA7, TSPAN14, TIMM8A, CD46, SNRPG, SF3A3, NCS1, GLUD1, RAB22A, RBM39, TRIM21, COPB2, CBR1, RP2, MYDGF, LRRC47, COL1A1, RPL30, FLII, NPM1, CYB5B, NOL9, YKT6, RAB4A, PYGL, EXOC5, RUVBL1, DDAH2, CDH11, GOLGA7, UNC45A, MTAP, HYCC1, PWP2, NEU1, IPO5, BMS1, ALDOC, NAPG, VPS4B, RRAS, DNM1L, ICAM1, THY1, SLC1A4, ATP6V1B2, RPL9, PLBD2, LRRC8A, CSNK2B, PLCD1, DPYSL3, RPS25, RAB35, H1-0, APEH, SMC3, RANGAP1, HP, DHX16, IL1RN, PSMC2, THOC2, TM9SF3, SCAMP3, PRDX2, DDR2, NUBP2, RABGGTB, RAB11B, UBE2K, UBE2V1, CD55, PPP1R7, DDX5, EEA1, CAVIN3, RRAS2, TMEM119, FMNL2, OPTN, TUBA1B, YWHAG, SSBP1, IKBIP, CAD, CTSV, GAPDH, EFR3A, DDX17, TXNL1, SNTB2, DCTN1, PABPC4, RAB3D, NQO1, RPL22, SBSN, UBE2N, RRAGA, CYB5R3, TFRC, NUCLEOLIN, RANBP2, DCD, DTYMK, STAT1, PLAA, STT3B, ACTL6A, GLO1, KHSRP, RPL15, PDGFD, USP9X, EIF3H, ATP6AP1, SMARCA5, SERINC1, SLC26A6, TGFBR2, SNX9, STK24, CHD3, EIF6, RAD50, PREP, RND3, IMPDH2, IQGAP1, TMEM43, ATG9A, ITGA11, RCN1, TPM4, KRAS, PAFAH1B1, TMED10, PXDN, NDRG1, IL6ST, RPS4X, RAB3B, PRPS1, PTGES2, HTRA1, GNAO1, STRN, MYO10, PSMB6, NUP43, WDR1, DDX3Y, MLEC, CEMIP2, LACRT, TAGLN, GPD2, SEC62, CHMP4A, RAB32, PICALM, TWF1, RAB8A, CCDC47, APOE, FLOT1, PSMD3, PAFAH1B3, TGM3, HMGA1, PTX3, CADM1, SLC44A1, CHMP1B, SRRT, GANAB, MAP2K2, LAP3, ARF5, PI4K2A, UROD, AZGP1, PRPF40A, SF3B3, ERBIN, GGCT, EVA1A, LYPLA2, EVA1B, XRN2, ST13, ATP5MK, HADHB, MSN, MUC5B, EIF4A1, BCAM, SRPRA, MCM5, GIPC1, PRKCSH, CASK, FLOT2, MOXD1, SCAMP2, SMU1, TMEM87A, CARHSP1, GALK1, CALR, NCCRP1, LGALS7, DPYSL2, MAPK1, MED12, TM9SF1, CTPS1, NIT2, MRE11, STIP1, ITGB5, MVP, PTRH2, CAPNS1, CLTA, SNRPD2, CHMP6, HSP90AA1, SCARB2, CAP2, HEBP1, MAN2A1, DDX24, NDRG3, RUVBL2, PPP5C, DYNC1H1, JAM3, BHMT2, EDIL3, P3H1, TSPAN3, FN1, HNRNPR, PSMC1, NASP, PIN1, PDIA3, BCAP31, SURF4, YBX1, TRIM26, CDSN, SLC3A2, IFIT1, ATP6V0A1, S100A10, USP7, EPB41L3, ELOC, CRK, STAM2, EIF4A3, MACROH2A1, CCBE1, SLC35B2, FABP3, COL12A1, DDX3X, LAS1L, NAA15, ATP5F1B, TOMM40, PPP1CC, VCL, WNT5B, BAX, COLGALT1, ISOC1, ITGA3, UBE2L3, KLC1, DDX19A, SPTAN1, PLPP3, NAA10, TRIP6, CRNN, HSPH1, KIF11, COPS2, TPP1, GSTO1, TGM2, ALOX12B, NID2, STOML2, SQSTM1, TBC1D15, MYH2, BPIFB1, IARS1, HGS, CSNK1A1, PPIA, RAB34, RPL11, SEC24A, ECM1, SPTBN1, VTI1A, SLC16A3, FGL2, ATP5PO, DSG1, TRPA1, YIPF4, SMARCC2, GNAI3, RAB43, SRSF1, ELOB, SET, PPP2R1A, PFDN1, SERPINA3, SRSF6, EPHB4, CLTC, IGSF8, DSC3, EIF5B, STAM, DAB2, ZG16B, PLCB4, GNA13, ADAM10, CLUH, CDC42, TMX3, ATP5F1C, IMPA1, HSPA9, WNT5A, GOLGB1, HARS1, HYOU1, DNAJC3, F13A1, ARL8B, DDX6, DSP, CACYBP, CKAP5, CPD, TMEM59, RPL4, SERPINB4, CSN2, SCARB1, ARL15, VPS29, MAN2B1, ANXA6, BRK1, SEC13, NIBAN1, MAP1B, ESYT1, KPNA3, SLC31A1, SERPINB7, SRM, NUDT5, NONO, HSD17B12, IDE, H1-5, RNPEP, ATP1A1, IGF2R, GDI2, NSA2, SPCS3, PDCD6IP, CDK4, TLN1, DSTN, ALDH9A1, MXRA8, PLS3, FKBP2, SRGAP2, HP1BP3, GSDMA, COL6A2, CALML3, SVIP, CAMK2D, DHX30, RAD23B, SNRNP200, EEF2, CAV1, CD81, TOR1A, OSBPL8, DDX20, ATP6V1A, EBP, GOT2, DCTN2, PDCD10, MYO1B, NT5E, RAB9A, ILF2, SLK, SLC7A5, SNX1, CALM1, SLC38A5, PDXK, NUDC, SMPDL3B, MGLL, RPS11, TKT, CD99, TRA2B, ARPC5, LAMTOR5, EEF1A2, SH3GL1, FAT1, FDPS, PRMT1, ERP29, IMPDH1, MPZL1, PRPF19, MEMO1, FLNA, KIF2A, PRCP, NTMT1, PFN2, ESD, UBE2M, HMOX2, H2AZ2, LMAN2, HTRA2, DCAF7, MPST, UGP2, PSMD14, RANBP1, CYBRD1, LSM2, UBXN1, CRIP2, SNRNP70, SUPT16H, EIF3E, GNL3, TCP1, NCAM1, CPA4, RRBP1, TRMT112, DCBLD2, TSG101, BPNT1, PIP4K2A, HNRNPU, ACOT7, COTL1, PGK1, CKAP4, MANF, AXL, PRMT5, BSG, STAU1, MESD, VDAC3, CAND1, CPA5, PFN1, RAC2, GMFB, TOLLIP, ANXA8L1, LAMTOR1, PPP2R2A, FUBP1, H2BC13, ZYX, S100A7, STT3A, DRG2, HSPA4L, LRP10, GLRX3, MCM7, HNRNPUL2, COPS7A, GSR, PTPRA, BRIX1, LGALS3BP, RPN2, UBTD2, LSM12, PIP, PLIN3, G3BP1, ATXN2L, HSPA5, OSTC, RPS9, DHX9, RAB2A, ATP6V0D1, FAM3C, SMS, BUB3, VDAC1, SRPRB, RPS18, NUTF2, SLC12A7, PHGDH, PFDN2, EIF3M, WDR44, SLC1A5, PFDN6, CD44, RHOG, ASAH1, DAD1, RPN1, SRP9, SEC23B, SHMT1, PSMB5, DNASE1L1, COX5A, PRPSAP2, ACO1, GPC1, H4C1, SEMG1, UGCG, HBA1, RPS20, SNX2, MCM4, HNRNPA1, CCT8, IFITM1, SKIC8, IVL, NUCB2, RPL14, LIN7C, PACSIN2, FABP5, RPS19, SEMG2, YWHAE, PSMC4, AKR1A1, FARP1, WDR12, TM9SF4, PRRC1, COL15A1, ILK, SVEP1, EHD2, MITD1, KRIT1, PPP6C, FUCA1, AHCY, CHORDC1, RPL23, HSPA8, SLC2A3, HBB, HINT1, CSPG4, SRP54, S100A13, TALDO1, OGT, ABCC1, G3BP2, RSL1D1, SRSF5, HDAC1, PRNP, B2M, GM2A, SFPQ, PTPA, PSME2, MYO6, DCTN3, CCT6A, DNAJB11, RPA3, RAB10, EXOC3, GDPD3, GNPDA1, CTNNB1, LAMA4, CTNND1, IRGQ, ISG15, DNM2, GRN, SRI, LAMA5, LOXL2, SEC31A, ECE1, ARF4, UCHL3, NOP58, CTTN, PTPRG, PKP1, IQSEC3, FKBP10, XPO7, ANXA11, RPL13A, COL6A1, PDGFRB, FBL, TMEM106B, DPP7, NPLOC4, TPR, SACM1L, CD47, RASA3, CORO1B, CFL2, MYO18A, TMEM165, DIP2B, CRABP2, SNX6, DNAJB1, CDK1, UBE2O, GLIPR2, RPL17, GNAI1, SDCBP, DSC1, LRRC8E, ERO1A, EIF3D, IDH3A, PRDX4, RGS20, GPC6, SF3B1, RPS23, PCNA, PEPD, S100A11, CAPZA2, CSE1L, CPNE1, EEF1D, HNRNPD, CKB, SDC4, RPL35A, ITGB1BP1, PTGFRN, HSD17B4, IDH1, MYOF, MYG1, SERPINB6, NCEH1, CAPN2, RPS21, TWF2, KHDRBS1, RBFOX2, RPA1, PARK7, FSCN1, RPS27, NARS1, SEC24C, POLR2C, PITPNB, PACSIN3, CAPZA1, AHNAK, RPS10, ATP6V1H, TSPAN9, SOD2, ATIC, EFHD2, PSME1, ANP32E, PPA1, AIMP1, TUBB6, PRXL2A, ZDHHC5, XPNPEP1, SFN, RACK1, ELP1, MGST1, SELENBP1, C1S, NDUFS3, RAB6A, CASP14, YARS1, ATP2A2, CPQ, LSM6, EEF1G, DDX21, RPL6, LRRC15, NEDD4L, TUBG2, LOXL1, NSDHL, CSDE1, AP3B1, TUBB3, EEF1E1, USP14, SDR9C7, CD9, RAB1A, HRAS, RTN1, EIF2S2, XDH, SNX8, PEF1, GOLM2, CAPN1, TF, CPE, GFPT1, PSMD9, SF3B2, ELP3, GNS, GNG12, HMGB1, MRAS, NAP1L4, RFTN1, CPM, PPP1R12A, CNP, RAB1B, LAPTM4A, PARP4, CCT4, VARS1, SRP72, PSPC1, TUBGCP3, NPTN, TNC, HADHA, RAB5B, MX1, CTHRC1, STX16, MYL6, LMAN1, PGM3, PCMT1, PRPSAP1, MYL12A, VPS37B, TUFM, DLD, BTN2A1, LAMTOR2, GYS1, PTMS, SMC2, SNRNP40, QSOX1, P4HA2, PYGB, H1-2, SYNCRIP, PSMD13, NIFK, CAPN5, SLC25A3, RPS24, MTPN, DUT, ARPC1B, DKC1, H2BC21, DHCR7, SMC1A, ARSA, PABPC1, C3, RPS7, RAC1, TIMP2, RAB5A, COX7A2, IMMT, HSPA2, RABGGTA, DNAJC7, PALS1, DYNLL1, MAPRE1, NOMO1, UBAP2L, AP1M1, EEF1A1, CHP1, RAB23, TUBB2A, GNB2, ENOPH1, TMED2, WASHC2A, RYR2, CDIPT, GNA11, HNRNPH2, TPI1, AP2S1, PTPRC, PCBP1, LDHB, PGM2, AP2B1, PSAT1, BPIFB4, DBN1, TXNDC12, BLVRB, LMNB2, ATP1B1, RPS26, PPP2CA, HLA-A, IGF2BP2, NOP2, ACTN1, ITM2C, RPS3, NES, RPL37A, EIF3C, NANS, SH3BP4, TRIM29, PLSCR1, SCRN1, RTCB, TFG, DNAH3, PSMD1, PSMD2, ATP11C, PSMA1, VAPA, GTPBP4, CCT5, RECQL, TPT1, F11R, CANX, NAT10, EIF5A, PSMB4, PSMB2, STMN1, ABRACL, ATP5PD, UTRN, DERA, SPAG9, AGTRAP, ACACA, ALOXE3, PDLIM1, EML4, ATP6AP2, DNAJC5, DBNL, BAG6, PFKL, SERPINB3, ACSL4, OSBPL9, HSPE1, NECTIN2, USP47, FAT4, LRRC57, CST4, SLC38A1, ACP1, F10, SUMO1, RPL27, EPHX1, ANXA4, VCP, CPNE3, SERPINB1, FLNB, PPIB, UGGT1, VGF, SCFD1, GSTP1, SEPTIN11, CLMP, SGSH, RTN3, SHMT2, UQCRC2, AGRN, ITGA6, STAT3, BST1, NME1, ADRM1, BCCIP, DNAAF2, LASP1, PSME3, CAMK2G, RAB27B, ASNS, MTCH2, EIF2S1, SF3B6, FTH1, VAMP3, ILF3, TRPV2, EXOC7, RPS2, ETFB, CD63, TPBG, ATP6V1C1, CLIC1, SERPINB12, NEU2, DAG1, RDX, SERPINE2, YIPF5, A2M, FMNL3, OTUB1, PHPT1, CTSB, CNN2, ACBD3, GMPS, MTA2, CAPZB, HABP2, RPLP0, RPL35, C8A, ENO2, PCBP2, SNX3, ACTG1, PSMB3, PRKCA, ABCF1, SEC61A1, PGM1, SEC22B, CCT2, NCKAP1, HEXB, MARCKS, CMPK1, RPL18, CCM2, DUSP3, PKM, ARL3, CACNA2D1, ITGA2, GCN1, CTSD, PCDHGB2, ATP5F1D, PIK3C2A, H2AC14, AIDA, PLD3, ERLIN2, S100A6, TUBB4B, UBL5, RHOB, RALA, VPS18, RAB8B, PRKAR1A, PSMA3, NPC2, SSR1, BROX, VAT1, RPL28, ETF1, ATP2B1, LRP4, PSMC3, USP5, COMT, GNAQ, PIGR, NLRP1, RPSA, ATP6V1F, ENO1, RMDN1, RAN, ATP6V1G1, AIMP2, PNP, RPL27A, MAMDC2, PSMD7, CDK5RAP3, YWHAH, RPF2, CAT, CRACD, IGF2BP1, TUBA1C, MYH10, PIGK, SSRP1, AK2, EXOC8, ANXA1, VTN, EIF4E, HNRNPA2B1, SLC16A1, PDIA4, TOM1, NCSTN, RCN2, MDH1, HAL, UCHL1, RPL8, CCN1, IPO9, PCOLCE, FGD6, GALNT2, PRDX6, SSB, AFDN, GNL1, RANBP9, DNAJC13, EIF3I, CPSF7, JAGN1, BICD2, CD99L2, LAMP2, RPL23A, DSG2, RPL13, PSMD6, ABI1, GOLIM4, NEO1, CCT3, PGLS, FAP, YWHAQ, CSNK2A1, HDLBP, KCTD12, SERPINE1, STUB1, CLTB, TMBIM1, ANXA3, UBA3, PI4KA, CD109, EHD1, MCM6, HSPA13, ARHGEF1, ABCF3, BPNT2, HSPB1, EPPK1, RPL5, DAZAP1, CLU, ROCK2, SMARCE1, MEAK7, XRCC6, CLPTM1, OSBP, ARL6IP5, PSMA6, STOM, UBR4, PEBP1, VPS28, MATR3, PPP3CA, CAP1, YES1, DDX1, LDLR, HEATR1, FOCAD, PAG1, VPS35, ELAVL1, CUL5, HSD17B10, MTHFD1, NAE1, TTYH3, CLIC4, CORO1C, BOP1, VCAN, PSMC5, CDH2, CAVIN1, SLC25A5, TNPO1, PRKAR2A, AKAP12, RHOC, GLA, JMJD6, DNAJA1, BAG2, CALML5, HEBP2, COPZ1, RBBP4, FAM171A1, ACTR1A, GPNMB, PTGR1, CIAO1, SNRPD3, KRT76, CNOT1, PSMC6, RAB11FIP1, PGP, RPS6, RHOA, STX12, LPP, EHD4, S100A14, PARVA, AHCYL1, POSTN
